Paper: PMC11477601
Source: Rummagene, which extracts columns of genes from supplementary tables. Genes are given as human symbols even where the study used another organism, and not in the table's order.

Column: molecules-29-04535.nxml-Table_1-Sequence
Genes (11): C6 C12orf57 FOXRED1 C3 C5 C7 C2 C4A HSPB8 HM13 C9

Column: molecules-29-04535.nxml-Table_2-Sequence
Genes (10): C3 C12orf57 C5 HM13 C2 C6 C7 C9 HSPB8 C4A
